Paper: PMC11892677 (part 1 of 2)
Gene lists read by software from the paper's tables and supplementary files (Rummagene). Names were converted to human gene symbols, whatever the organism studied; row order is not kept.

Column: pnas.2419818122.sd03.xlsx-Dataset_S3D-Unnamed_1
Genes (60): ETV6, TCF12, BCL11A, RFX3, ZNF263, KLF16, ETV7, SOX17, MYOG, SP2, ELK4, ELF5, ELF1, BCL11B, WT1, RFX4, NHLH1, ETV2, PURA, SP1, MYF5, KLF15, ERF, ETS2, ELF4, NHLH2, ASCL2, PATZ1, ASCL1, SPIC, RFX2, SOX13, GABPA, DNMT1, SOX4, NR0B1, SOX30, EHF, SMAD5, NFIC, SPIB, TFAP4, EGR1, ZBTB7A, EGR2, SOX9, ZFX, STAT2, SOX12, ELF3, IRF1, KLF6, SOX11, ELF2, LYL1, ZNF148, TCF7, MAZ, KLF5, SPI1

Column: pnas.2419818122.sd04.xlsx-Dataset_S4A-Unnamed_6
Genes (2344): IRF2BP2, FBXO22, TTYH3, RBX1, CHIT1, DNAJB6, SH2B3, SMAP2, UTP18, NPRL3, ZNF562, ZMAT5, CLTCL1, SCN9A, AGTRAP, NUCKS1, CCDC69, PELO, IL11RA, CHCT1, SPEN, UGCG, C20orf203, PDPN, MARK2, FABP7, ZNF804A, XIRP1, FAM124A, HMGN2, LMCD1, PSAT1, COG7, ERAP1, MARVELD1, OSBPL6, RBM15B, FAM187B, PKDCC, VPS37B, ZNF879, MED26, MANF, RPS15A, BBS7, TBC1D2B, LHPP, DOHH, CSNK2B, PRKD1, CAMTA1, TEX14, VEGFB, OSBPL8, MNT, ZKSCAN2, ADIG, ZFP28, ANKIB1, MGAT5B, ZNF223, NKD1, XPC, CATSPERG, G6PC2, TXNDC2, FOLH1, TRAPPC10, ATG4A, ASB4, ANKRD9, C12orf76, ADAP1, RPL27, DHX34, TTK, RARB, TKT, KCNAB2, C10orf90, FUS, HDGFL2, CEP104, CWC27, GAS7, SRRM1, YTHDF1, RPH3A, RTN3, DNMT3B, ZNF227, CDC42EP4, CCM2, YTHDF2, SULF2, SORBS1, MEPE, TRMT9B, RNF40, MAT2B, NDUFA3, KSR1, SKIC2, GNAZ, PPP1CB, MED18, SLC22A23, SPNS1, ZNF304, ATAD3A, SYNRG, ETFRF1, NF1, PRDM8, CCNT1, EPB41L4B, SLC3A2, POMT2, KATNIP, RPS11, C22orf23, SART3, CHMP4B, S100A5, VPS41, DBI, SLC10A2, MAPK10, HM13, TUBA4B, U2AF1L4, ZNF45, CIRBP, ASF1B, RCAN1, TRIT1, CHID1, TTLL12, GLRX2, OLR1, PEBP4, EP300, PLD3, FDPS, F3, ILF3, APRT, XCR1, ZNF697, FASTKD5, BRSK2, PIDD1, ELF4, UBE2G1, CDC34, STK39, MAP2K5, USP54, PHB1, RUNDC3A, FRMD1, CORO1C, CLPX, CCDC163, EFR3B, PTPRH, CEP95, PLEKHM1, ZSCAN20, PLAGL1, GGACT, SHTN1, ZNF543, AP5B1, ABT1, IBTK, ZNF77, PRKACA, TUBGCP3, DYNC2I1, OSGIN2, MBNL2, ARSI, PPP1R15B, ZNF423, KDM8, EHBP1, SP5, MAST3, PLAAT3, NCKAP5, FOXJ1, HDGFL1, TMEM117, RALY, DENND11, SFSWAP, USP53, CD19, HNMT, CADM4, MRPL54, PIK3C3, SLC9A8, HDAC6, WDR13, PLPPR1, UROD, FUBP3, ZCWPW1, MEF2A, ABCA3, BMP8B, RHOBTB2, DUSP26, TYW1B, STAT4, NRBF2, SYVN1, GNL2, ZNF844, APOL3, ACOT2, LPP, SERPINI1, BFSP2, TUBGCP6, PSMD8, IRX1, CPA5, TMEM222, USF2, VPS9D1, SERTAD3, ITPR2, TMEM101, PMP22, DNAJC27, NUP37, GSTO1, COXFA4L2, DDX25, CARNS1, CD81, CREB3L4, NMNAT1, SPMIP3, UBL7, MOBP, GMNC, CCDC9, ZDHHC20, RBAK, ENTPD2, CCAR2, AP1S2, ZNF268, AKAP1, CDADC1, NPS, DMC1, CDH17, FAM120A, MRPS23, AGRN, PITPNM1, SLC29A1, ADPRS, CRY2, ZNF416, ZNF761, GLIS2, PINK1, NOBOX, NFKBIA, ZNF749, OGFOD2, SIN3A, TC2N, HRC, ERCC2, MBOAT2, BORCS6, VPS39, ZNF292, BTG1, SLC6A6, CDH1, TSPYL6, TPPP, ZBED5, ZC3H11A, SOX9, PTPRB, IGSF8, SERPINB9, CYRIA, VAPA, SCCPDH, ANKRD11, RPL26L1, DHODH, HEXIM1, NIT2, GPATCH8, NUP214, TNS4, TMEM250, ZFAND5, ZBTB10, FTH1, HSD17B7, FOXN3, SNRPC, THOC7, C5orf15, KLF13, XG, VAMP3, ARID1B, SREBF1, FAM171A1, KAT7, MPP2, PLAAT2, LNPEP, PREX1, AKT2, ZNF429, LRRN1, COL2A1, ARMC5, MTHFSD, ZNF181, NAMPT, RSPH1, DSTYK, UBE2Z, RBM3, EPHA7, CHIA, PTMS, SF3A2, HAO1, FABP3, HHAT, NOL11, SCOC, CCDC93, CLUH, PRPF31, RAPGEF1, CNTN2, ENKUR, TSEN34, ADRA2B, CLIC4, SEPTIN8, KCNJ11, GSG1L, RPL7, TMC1, SNX22, GADD45B, AKAP8L, BNIP5, TRAF4, TAF7, RPL8, FBXL19, SLC10A7, IER5L, NKAIN1, GSC, ZNF558, KIF3B, UQCC2, MARCKS, XPNPEP2, TRAPPC11, TEX29, SMIM1, ZC3H18, RPL13, C19orf44, FANCE, CEP126, RASA3, EIF4A1, TRIM2, FBXO44, PSMG4, SCML1, VPS11, MVB12A, PIAS4, TMEM243, PPL, PTPN4, LPXN, CREB5, SERPINB1, SH3PXD2B, OSBPL3, NOL8, YRDC, MECP2, ZNF830, UBTF, C1orf198, XAB2, LINGO1, UBE3C, WDR24, TSHR, SLC22A15, OPALIN, KIF19, PRICKLE2, ARHGAP21, ENHO, BYSL, CHRAC1, TRMT2A, EID2B, USP31, TRIM8, MID1, ZNF503, MVK, NIBAN2, DIP2A, LIAT1, BTBD9, PAIP2, TRIM77, CAMK2N1, EBF2, NSG2, SMIM24, MTNAP1, LRRC4B, ARHGAP18, MFAP1, MAP3K11, HMOX2, FBXO47, GUCD1, TMA16, DACT3, TRIL, DNAL1, CPEB3, FBRSL1, FHIP1A, ORAI3, CLPP, RELB, IL9, SIDT2, NR2F2, USP6, EMC1, IMPDH1, DOT1L, PAQR3, SNIP1, DHX35, WDR11, LSAMP, ABCA13, RPS6KA1, ADD1, CTRB1, ZNF668, ADAMTS14, SGTB, CHRNE, SCGB1A1, PPM1F, ZIK1, ZNF263, ENTPD5, MARCHF8, NAP1L3, CACNA1E, ICE1, ZNF677, CDKL2, CACNB3, GALNT17, NR6A1, TNFRSF21, NUDT14, RASAL2, CRK, PDE1C, RBM4B, ADGRL1, ACVR1B, ZNF614, AKAP6, DENND2C, TIMM13, CCDC97, SESN1, CKMT2, DFFB, RALGAPA2, ITIH5, ARAP3, ADAMTSL1, SUMO2, SLC38A2, BTBD8, CCDC61, CPEB2, ZNF607, XKR8, PSMB3, ZNF3, PSTPIP1, ASIC1, UPF3A, GABARAP, CH25H, ZNF674, LSM7, LHCGR, SPMIP4, GEM, MFGE8, ARHGDIA, DCLRE1A, ZNF300, B3GLCT, KLF10, MICALL2, MED27, NCEH1, MCAM, VGF, NAGLU, CHRNA6, CRPPA, RAP2B, FCHSD2, ZNF335, NEMP1, TLE6, CEP170B, EPHA4, EIF2B1, MT1E, NCOR2, SLC39A3, DPP9, ZNF491, KHDRBS3, PSMB6, NR0B2, ZNF785, TPM4, SH2B2, CLIP2, ARHGEF28, HP1BP3, DTX4, CDK14, PPP2R2A, NTAQ1, PAFAH1B1, PPP1R15A, FBXW9, LRAT, RIMKLB, KRR1, ABCC6, CDK5R1, ZNF841, ZFP37, CKAP2, CDCA5, BCAS4, PLPP6, ASAP3, ELOVL7, PTRH2, LDLRAP1, ZNF256, NKIRAS2, ANKRD6, RNF126, GABRQ, TPRG1, HTR6, ISG20L2, THAP1, TOR2A, ZNF185, IGSF21, FZD1, HNRNPUL1, GAREM1, LCA5, PUF60, SPX, PCID2, SNUPN, BEGAIN, COPS8, GARNL3, ZNF711, DUSP10, KIF2A, SMPDL3A, SDF2, SLC25A18, DDB2, SHISA4, PARD3B, MAP3K10, CALM1, SEMA7A, FUT9, MAL, SMDT1, ZNF230, REV1, UBAP1, C8orf33, TTC9B, NTHL1, LSM2, GTSE1, TBC1D17, ARL13B, ZNF568, SMPD1, SCAP, MAFF, MINK1, YOD1, NSUN5, POC1A, RASD2, CYP2D7, CSF3R, CAV1, CCDC30, ZNF160, ATPSCKMT, PDE8A, DVL2, SGTA, HEBP2, ELMO2, NPFFR1, INTS3, GOSR2, SKIC8, RALGAPB, DDX21, DIAPH3, VASH1, ADA, C8orf88, IFT27, PPP6R1, CAV2, SCRG1, TNP1, DPYSL2, UNC45A, ZNF75A, XPO1, SF1, AASS, BSG, TP53RK, FGFR2, H2BC21, LRATD1, ADAM10, FAM3C, QTRT1, MORF4L1, VSIR, EGLN2, UBE2E3, LRRTM1, GON7, PICK1, CALHM6, NBEAL2, GPC5, CDC14A, HLF, MAG, PSAP, UQCRFS1, WDR90, CTSL, PRKCZ, ADGRL3, TTLL1, GPX4, NAV2, CPSF4L, ANTKMT, EHD2, GPD1, DARS1, PHYH, CFAP263, DOLK, UGT3A1, KCNA3, BAP1, ERMN, CAPN3, SETBP1, FAM174B, DNAJA3, SPATA2, ANKFY1, NFIL3, ARHGAP1, CARD8, DSCAML1, TBKBP1, FREY1, RAMP3, USP2, CRABP1, IFT22, MAP1A, YJU2B, SEMA4B, LSMEM2, LONP1, PANK1, SGCD, CEP85, PRKD3, DYSF, ZFP36L1, ZNF180, LIF, PSME4, HBEGF, ZNF628, OPN5, KMT2E, CLSTN3, KCNA6, KIAA1614, GRIFIN, UNC5B, STK35, RNF122, MTA2, ZDHHC7, PPP1R14A, PLXNB3, APOL4, NME9, TCOF1, PLS1, BCOR, ZNF235, AURKAIP1, TUSC1, SPMIP8, ZFP82, CHRM5, MICOS13, ENTREP1, FGF8, ARID3A, SAE1, ZNF486, SOX2, DPH2, IMMP2L, ZNF536, METTL17, DEPDC1B, PUSL1, GRN, ZBTB6, ZNF839, ARL14EP, ADCY1, DIRAS3, BDKRB1, CDPF1, RBM11, STYX, QKI, DOCK3, TMEM131, CYTH1, CHERP, MTCH2, CDHR1, REXO2, CBX4, STXBP5, HDAC5, TRIM62, SLC46A2, UQCR11, DEFB115, SPMAP2L, ZNF579, EIF4G3, GRID2, AP3D1, CCDC169-SOHLH2, CPAP, COPE, DOK7, RPL13A, TCEA2, TSLIG1, ZDHHC22, AGAP1, ZNF587B, ZNF648, TVP23B, RPA2, KARS1, SLC35B1, TMTC2, TMEM80, SHMT1, AIRIM, KDM3B, WIPF1, RELA, MUS81, TAF11, ZNF805, KCNH8, SLC25A33, PDLIM7, EQTN, RASSF6, ZNF559-ZNF177, TRIM29, CYP26B1, NBEA, HMOX1, LIPE, HPS4, PRDM16, SLC37A1, BFAR, ZNHIT3, HERC1, RBM19, CYP7B1, SPINT2, KLHL32, CTC1, ZBTB7C, ATP2B4, ITGBL1, NLGN4X, RBFOX2, ABHD2, TMEM95, MYO5A, HDLBP, TMC8, LNX1, SCARF1, SUPT20H, MICALL1, SETD4, ADAMTSL3, RPRD2, NFIX, FLNA, ANKRD40, CGRRF1, BTBD16, NENF, GCSH, HIF3A, ADAMTS4, MMP23B, STK17A, RERE, EMC2, TMEM184B, ARID5A, SRSF3, SAMD4B, ATG7, WWOX, GNG3, ARFGAP3, CCR7, ZNF649, ACOX1, DNAJC16, HNRNPA1, TUBA1A, IL1RAP, ZBTB8B, FTL, SLC25A3, TRPM6, SIRT5, CORO6, ABTB1, GLB1L2, ADNP2, BRINP1, FBXO15, GCFC2, L3MBTL3, ANKRD33, PPA1, MRPL48, MYO18B, NKAIN3, TAMALIN, FN1, SCX, MTURN, SASH1, TIPE3, CATSPERH, MRC2, CFAP206, SLC25A13, SEC61B, ZNF467, NT5DC3, CD200, SLC35B2, OTUD7B, KRAS, BIN1, TSACC, EMC4, GPATCH2L, ZRSR2, WAPL, BAG6, TLK2, UBE2F, CLCA4, UST, ADAMTSL2, HEXD, WSB1, CSRP2, CEP250, ETV2, PRPF6, PDE7A, ZNF609, EMC8, GALNT10, NPM1, ATG10, CLEC16A, FLNB, RNF227, PCDH1, ZNF665, RNF150, ZNF787, ADNP, RHBDF2, BPTF, PAGR1, SMARCD2, PSKH1, SLC48A1, ATP5PO, CITED2, ANK3, CAPN12, TMEM74, CYB5D1, TMEM205, DRC4, SMYD2, IRF2, ZNF200, PPFIBP2, STAMBPL1, AGPAT4, PPP2R5C, NME4, TTLL11, MYDGF, ZNF586, PINLYP, SLC35E2B, MED1, IL1RAPL1, TAF13, CLCN6, MAF1, CEP78, MN1, GPR4, A1BG, SPECC1, TRNAU1AP, EXOC8, FLYWCH1, MORN1, DPF1, CASP6, KIRREL3, IL37, DAAM1, SPPL2C, PTGS1, TRAPPC9, UCK1, ELOF1, SRRM3, RNF121, NBPF3, BEX2, ITPKC, CFAP20DC, TTF1, PPP1R37, PLAUR, TTPAL, FTCD, EIF4ENIF1, COX16, PSMA4, ATG101, CBLN4, KDM4C, ANGPTL2, SRRT, HELB, INSM1, ZNF692, WSCD1, ABHD17A, HR, KCTD15, INPP5A, SIX5, NFIC, FAM222A, ATF6B, FOXO6, VGLL3, DUS4L, KIF22, ZBTB4, KCNK15, ZNF771, LYZL4, UBR1, MIB2, LENG1, ITGA9, GCSAM, NT5C2, DPH1, GLDN, FA2H, MED20, ZBTB17, TMEM207, ZNF615, OR1D5, SZRD1, SHKBP1, KDM3A, LCMT2, SRSF1, STK36, SETD1A, CTSD, SELENOW, RCVRN, NDUFB7, ARHGEF18, SLIRP, GTPBP3, ZNF391, CFAP157, ZBTB40, ARHGEF19, CLIC5, ZNF175, RFX2, SHE, MXRA7, SH3BP4, SETMAR, MRTFA, FBXL4, ALDH16A1, SOST, ZNF473, SMAD9, MSRB2, SIPA1L3, INAFM1, GAS2L3, PXT1, ZNF625, LUC7L3, EHF, RHOG, CTU1, NOL4L, CLPTM1, FHOD1, GJD3, TMEM108, NALF2, SH3GL1, TNRC6C, TAF4, KCTD2, THAP7, LZIC, DRD5, CHML, METTL22, PEX12, LMX1B, ROPN1, SNX11, EFCAB6, USP7, ST3GAL5, SEMA5A, B3GNT7, S100A6, PTPRS, YBEY, CERS1, ADCY3, ZNF74, ZNF274, ARHGAP12, CAPZA2, UBA52, PLEKHH2, FGF12, CRNKL1, CPM, ISOC1, CDC42EP1, BLTP3A, ZNF471, ZZEF1, RASL11A, SERINC4, MAP2K7, PRKCD, EXOC7, RIGI, SYT11, SH3GLB2, FBXO7, CXCL3, EHD1, MED13, H2AC25, POLR3E, RSL1D1, COMMD3-BMI1, PPCDC, CES5A, NEGR1, SALL2, ALOX5, TTC7B, ARHGAP39, CA5A, CREBBP, PRMT2, APMAP, ZNF790, PRKCA, DNASE1L3, ITM2C, CTCF, METTL15, KCNK10, SOX10, NEIL3, C16orf95, TP53INP2, ETV1, SBF1, CHN1, FEZ2, USP1, SCARB1, SH2D6, EXOSC2, CACTIN, TM2D3, FAR2, SLC25A19, KIF1A, PTPN18, PLIN2, GTPBP1, SUN5, FZD7, FERMT2, ZNF571, TNFAIP1, FAH, TMEM64, RNF19B, RAB4A, SMIM7, HIVEP2, INPP5K, USP37, CSMD2, TOMM20L, TEKTIP1, NLK, MED15, ZNF442, CNPY2, AKNA, PLEKHG3, PYGO2, STXBP1, SLC7A5, LHFPL2, RHBDF1, DISC1, RASL11B, ATP6V0C, TSPAN9, LCP2, ERCC4, TMEM179B, PURB, WDR17, ERGIC1, PAQR6, SPRY1, EPB41, TMEM200B, EIF4A3, IGHMBP2, PSMD9, CTNNA3, PLCH2, NOL4, POP4, FHL1, PDE2A, EDA, CIROZ, DHCR7, RAI1, BDH1, KCTD5, ZNF8, ZNF221, HK2, DCC, DAAM2, EGR1, UBE3D, CHAF1A, NRN1L, UNK, SLC25A48, RNF130, CLTC, RGS12, NECTIN1, TFIP11, MEF2D, PFKL, TMEM120A, SERPINE2, JADE1, IRS1, DFFA, SMS, ZNF557, DYNLRB2, TMEM225B, BCL6, HNRNPH3, LARGE1, SELENOS, COL5A1, MSH6, GALNT7, ESCO1, ZNF667, RPS19, EVI5L, NALCN, CBX8, ZBTB22, PLEKHG7, MRM1, ATP5F1D, ANGPTL6, USP22, PRRC2C, SLF2, STARD3, OXCT2, ZNF146, CCNH, ATOSB, MAPKAP1, FOLR1, ACSF3, TLE2, CD83, EARS2, EEF1A1, MYO1D, TACO1, KCNK9, ELOB, TALDO1, ALDH8A1, RAMAC, PLEKHG2, RECQL5, ARTN, FBXW5, TREX1, ABCA5, ATP2C2, MOK, ZNF155, RUNX1T1, HRAS, DMXL2, CFL2, UBAC1, SIRT6, STARD10, PAK5, MECOM, FYN, SIK3, GPR142, IL20RB, ZNF213, MYO15B, HACL2, MOB3A, SPATA6, NEK6, PURG, IFT38, NDEL1, ST3GAL4, GALNT1, GRAMD4, CCT6B, FSTL3, GOPC, ZCCHC8, FLRT1, TRABD2B, C2CD4C, PEG3, SIRPG, UNC13B, PFDN6, LDB2, CAMK4, UBL5, DOCK1, CYB5D2, TFAP4, CD300A, COLGALT2, ERBB3, LRRC20, ALB, SEPHS2, BUD31, SGSM3, DCTD, ZWILCH, CRTC3, PSMC4, CFAP418, RASIP1, ITGB5, ELAC2, PPP6C, WASF2, NIPAL4, CSRNP1, C9orf50, CBX1, METRN, EIF4B, HACD1, GPSM3, MAP4K1, ZNF30, DLG1, STARD4, HNF4G, FBXL12, CFAP144, SLC38A12, BLM, NME1, RAB7B, ARHGEF12, MAD2L2, DDX5, HSPB2, SSNA1, DNAJB2, NDUFB4, FUOM, OTUD3, TIE1, OTUD7A, BRD2, AP2S1, ZNF420, IER5, RRM2, RTCB, MKS1, NUDT16, PLA2G12A, EID2, MARCKSL1, INSRR, SMURF1, HDAC11, ZC3H4, CBX7, COIL, TOR1B, C6orf118, SERINC5, BAAT, HES7, ZNF682, HNRNPL, BCL11A, RUNDC3B, MAN2C1, CDK11A, GPR108, ATF4, MIA3, FHOD3, TOP2A, SNORC, SACK1D, BUB3, TAOK3, PLLP, EGFL8, ITFG2, CLCN4, GUCY1B1, CYYR1, UTP25, XRCC6, PPM1D, NCAM1, ST6GALNAC3, ADAT3, AP1M1, TEX44, SPATA13, CORO7, SP3, CDC6, UBB, PLAAT4, PLK3, TUBGCP5, UPP1, RAB40C, ARIH1, ZCCHC24, SLA, FRAT1, TBC1D10B, PRRC1, WRAP53, SMAD2, SPCS3, HDHD5, KCNJ2, C8B, UNC5C, SPTAN1, TMEM86A, SAYSD1, EXOSC5, METTL16, SLITRK1, ERG28, MNS1, EWSR1, COL9A3, ETHE1, KCNMB1, EPHA10, PLOD1, DENND2B, ANP32A, SCYL1, TCFL5, TSPAN1, BCAS3, LAPTM5, PPIL1, TSPAN11, MMP15, NCAM2, DYNLRB1, SPOP, TSSC4, STARD13, SORL1, ATP1B3, EPHX3, STEAP1, ENDOG, RPL28, MYBPH, VAMP5, SRPK2, DIPK1C, PAIP1, LRRC74B, SDHAF1, FAM20B, ZNF324B, CGGBP1, VPS35L, SALL3, CHST1, LTBP2, SAPCD2, DHPS, NMB, ACLY, MICOS10, VPS33A, PIM1, ZNF555, AAR2, IFFO2, GNAQ, MVP, PIGM, MAP4, DDX3X, ZNF548, UQCC4, GTF2IRD1, FBRS, RPL35A, SEC11C, GFRA1, SMCHD1, TP53, TXN2, IMP3, DYNC1I2, CNP, KCNE4, UNC50, HES1, ERGIC2, PARP8, PSIP1, NCLN, CEBPD, NOSTRIN, POLR2L, MIDN, KIF1B, C14orf132, SLC44A2, CLDN1, CDCA7L, HNRNPR, DDIT4, YBX1, SLC24A2, LTO1, PIN1, DYNLL1, HIP1R, BMP2, IFT140, SDHB, MOSMO, ZSCAN22, WDR43, PKD1L2, CFAP410, WDR20, ELMO1, CCDC88A, CD207, TCAF1, POLR1E, APBA1, SOX1, DUSP8, TMEM247, MIF, CDK5RAP2, PDIA5, CEP20, FBXL14, PTAFR, UBIAD1, MYO18A, CSK, RSPH14, CAPN2, ANGPTL7, SPSB1, ANKUB1, KDM6B, CUTA, ENO4, SRSF10, GSTP1, NNMT, PDE5A, PSD2, NAA38, PRICKLE3, ENTREP2, CASTOR1, SP2, HSPA9, SFXN5, NDUFS7, RNF166, PPFIA2, MRPL45, DENND4A, POLDIP2, ANAPC15, CHST3, MYO9B, ALOXE3, CAMSAP2, PRR14, BRSK1, SLC43A2, MRPL10, DCUN1D3, PLOD2, OVCH1, TIA1, CSNK1D, EGFR, MECR, DNAJB1, ZNF226, PPDPF, BICD1, INTS2, LIG3, MTMR1, TRAM2, EIF5, SMCO4, NR2F1, SLC7A14, NTMT1, TPPP3, LLGL1, BCAR1, APBA2, VEZF1, PLD5, CNDP2, GTF2I, PDP1, HMCN1, TNFRSF13B, GMPR, KDM2A, CHST9, YJU2, PCDHB1, CASKIN2, SMNDC1, MAGI1, NACC2, ZSCAN18, DENND1C, DIPK2B, MEX3D, RGS3, CDS1, MRPL27, ZNF880, CTDNEP1, BANP, JRK, TGFA, CBARP, ZNF496, SLC12A2, DYRK1B, MAN1C1, MLF2, MYL7, ELOA, C16orf96, NDRG1, NHLRC3, AMER1, ACO2, SMIM10L2A, TIGD5, API5, GRM3, TMEM87A, DHH, MALT1, GPRC5B, MED29, CFAP91, NINJ1, SF3A3, DNAI2, HTRA1, CA2, ZBTB43, TNFAIP2, PLAAT1, ALPL, ZNF653, PHYHIPL, HCN2, RRP36, ENDOU, STX8, WDR45B, ZMPSTE24, ANKRD17, PJA1, UBE2B, SPIDR, RPS2, RAD21L1, BTG3, ETV5, MYRIP, FXR2, TRPS1, NBPF15, IAPP, ZNF90, EOLA2, SETX, ARID3B, ZNF136, MAPT, KCNE1, MPDU1, BPIFB1, FRMD4A, COX5A, DHFR2, SPATA4, TIMM44, MBD3, VWF, ZNF140, GAL3ST4, ZNF791, FANCC, TRIM36, PDZD2, ENPP1, ANXA2R, CDC20, TMPRSS5, CYB561D2, BAX, DPF3, RSRP1, SMIM12, CA5B, SGK2, CDK12, PRKAB2, MORC3, ZNF121, ABI3, SLC25A11, IFT52, SELENOK, LARP6, SLC39A9, HDAC4, KIF16B, FOXK2, FSCN1, TMEM106B, PLCXD2, GLT8D2, MAPK4, COMMD6, FAM186A, BRF1, MAZ, SERF2, MINDY2, LAMP1, NFIB, HSF2, TCAP, YWHAE, TNKS, ZNF778, CABP7, WDR74, SENP5, REXO1, AMZ2, RASGEF1C, DHX8, PCDH7, CDRT4, KPNA6, PTBP1, RHOA, GPR135, WNT11, GCA, SREK1, GPI, UBALD2, PTRHD1, CKB, BORCS8-MEF2B, BSCL2, POLR3A, HSPB1, GMPPA, FLCN, NIPBL, SLC29A4, TPGS2, FZD9, FTSJ3, HYAL3, ZC3H7A, DCBLD1, IPO9, FGFRL1, ARHGEF4, PPP1R9A, DRC3, SEC14L1, SLCO3A1, SCAMP1, EPM2A, PHAF1, HEXIM2, CXCL11, TTBK1, GMEB2, TPD52L1, ZNF583, ABHD14A, SUCLG1, GPR157, LMOD3, PHF12, PPP1R12C, ATP5MC2, ALG10B, VPS4A, DBP, RGS17, ICMT, BFSP1, ZNF529, LLGL2, NECTIN3, CCR9, C1orf94, GYG1, GRAMD2A, AGAP2, GBA1, ORMDL3, PTPN23, TIMM22, JAM3, H1-4, CTLA4, KXD1, IL17REL, SLC45A3, ARL4A, HMGN5, MKLN1, HAPSTR1, ARPC3, USP36, POGZ, PLK2, SAMD4A, FAM53A, ARFGAP1, CPB2, HYAL2, BECN1, RPL38, DPYSL4, TTC14, DYNC1H1, CCDC136, ARMH2, TMSB15A, MYO9A, CASP8AP2, KIF18A, ATG4B, EHD3, C14orf180, ACP7, CD2BP2, RCE1, GPR137, ARRDC3, DAZAP1, PHACTR2, DERL3, ZNF444, ZNF610, CCDC157, LSM14A, CFAP97D1, ZNF184, PIPOX, ETFA, SHLD2, MMAB, BHLHE40, ATXN7L3B, ENPP5, TRIM27, FOXN4, TIMELESS, TXLNG, GAN, KPNA2, POLD4, FOSB, ZNF772, ST6GALNAC2, SSH2, PTEN, PAK1, DYRK2, MFN2, PANK4, SALL1, MID2, SNF8, ISOC2, RRAS2, GLTP, IER2, PPP2CA, LRBA, DNAJC6, MVB12B, ZNF582, CIC, NR3C2, NAB2, DNAH10, PXDN, ECH1, ZNF654, PRR18, ARID1A, EYA3, SSU72, IGFBP3, SARDH, OPCML, N4BP1, LUC7L2, SCUBE2, BAHCC1, POLDIP3, PPM1H, FOSL2, MYH9, CYTH2, USP46, TM4SF4, FRK, EIF1AX, EGLN3, CNOT12, B4GALT1, RAB40B, CAB39L, PPP2R2B, FZD4, RNPEP, HMX1, JMJD6, POFUT2, LYRM4, THEM4, JSRP1, NSMCE1, RPL23, PCDH18, SATB1, HYKK, TOP3B, ZNF626, WNT7B, PIGG, HYOU1, GRM8, HMSD, OLFM1, CWC25, TRIQK, U2AF2, SPDYE5, SIM2, SERGEF, CCDC90B, SHF, MGRN1, TRAK1, EIF5A, GALNS, ZNF680, SNRNP35, TNRC6B, ELAVL1, SLC27A5, DCHS1, GUCY1A2, BEST2, HSBP1, ZNF234, DNASE1, RCOR2, PLPP1, TOP3A, GDI2, B4GALNT1, KCNIP3, MANBAL, OTOS, SLTM, WASHC4, BLTP2, MRPL24, NAA60, EMP1, TMEM127, MYL4, NXPH4, ID3, RHOBTB3, GAS2, PRPF8, NRXN2, ST13, NDUFS5, EMP3, HTR7, DENR, RAB8A, HMBOX1, MIEF1, PGPEP1L, PRLHR, CDH8, ZNF524, LIPC, CHRM3, RPS6KA3, LOC728392, ILK, ZNF112, CRLF3, ZNF703, MAP2K3, TNFAIP8, EMC10, JUND, ZNF527, SLC30A10, CCDC107, ST8SIA1, TRIP10, STK40, TRMO, TMEM147, ZNF302, LIN7B, ZIC4, CD40, FOXJ3, CNTLN, STX4, LGR4, DNAJB12, HS1BP3, CREB1, TRMT112, MROH8, SNX29, GGNBP2, STMND1, BICD2, TXN, ZNF547, C1QTNF6, ZNF521, KIAA0930, JDP2, MTA3, TBC1D22A, SLC47A2, LYPLA2, BEX5, KIF13A, BARD1, TIMP3, ID2, UBE2Q1, PDPK1, ERCC6L2, GLT8D1, MGAT1, GFOD2, ARHGEF11, CDS2, ZNF347, SUSD4, MAML3, COMMD8, KRT17, TUBB4A, UBE2QL1, PCK2, RHBDL3, RPS9, KAZN, TMEFF1, SRCAP, PPP5C, GK5, TCP11L2, NEURL4, BPIFB4, BAALC, EIF2B3, CLCNKB, IPO5, NHERF2, FUZ, TTI2, VAMP1, RABL6, HSBP1L1, TLE4, PKIA, ACIN1, CLK3, CARS1, GJD4, ADSL, BTBD2, KNOP1, SLITRK5, POU3F2, TTI1, SLC4A10, MDGA1, HERC5, CDH13, IRGQ, WIPI1, BDH2, EEF2, SPG11, OSBPL5, NR4A2, CDH19, MGLL, PRSS22, GSK3A, GGA1, TAF6L, COPS3, PALM2AKAP2, SRGAP1, CEP85L, RAB6B, DAP, SHISA7, NDUFV1, AIMP1, KIAA0753, RFXANK, ZNF512, CHAC1, SLC39A7, VCPKMT, ZNF132, PIK3R2, NR1D2, TRAPPC3, PRDM15, APC2, GPM6B, PSMB7, CASZ1, NTN5, ITGB4, SVEP1, SUPT5H, MAF, WEE1, EDIL3, OLFML2B, SBF2, PSME3IP1, ARHGEF16, RMND5A, IDE, WDR37, IMPA2, DUS3L, PRKX, C16orf90, ARMCX4, ATP6V0E2, LDLRAD4, RBM45, LRRK1, IREB2, RBM39, POLR2M, KCNE2, ASB6, TOM1L2, PGM3, CD58, PARP1, YWHAH, MRPS11, PHF13, NPM2, MAPK14, ADD2, ZNF470, TRPV3, TMEM143, ANKRD13D, YTHDC2, ADRB1, WDR82, IQSEC1, CXCL17, SMAP1, TMEM119, ZNF23, GMEB1, CCDC102A, AMER2, VASP, IRX5, RAP1GAP, FAM234B, FAM167A, RPL19, COQ8A, CARMIL3, NCF2, RING1, PDK1, TBCD, MAPK1, RYBP, ZNF317, PLEKHS1, ALKBH5, NQO2, GNL1, PDLIM2, ZSWIM8, SPDYA, EFTUD2, CELSR3, RPRD1B, SLC51B, GRB2, IGSF9, KYAT1, TNFRSF19, VGLL4, LTBP4, TBC1D31, GNA13
